Paper: PMC8954937
Source: Rummagene, which extracts columns of genes from supplementary tables. Genes are given as human symbols even where the study used another organism, and not in the table's order.

Column: genes-13-00414.nxml--Targeted_Gene
Caption: TGS triggered by exogenous sRNAs. Several examples of TGS in mammals have been described (**Table 1**)  Summary of studies showing genes regulated by TGS mechanisms in mammals. The region targeted by the small RNA falls within the promoter of the gene, unless stated otherwiseEF1ARASSF1ACDH1PRPOLR3DHOXB4/ HOXD4TBCELRASA2RHPN2WHSC1IGSF1CDC2 CDCA8DNMT3bMMP-14ARBeta-actin(Termination region)
Genes (10): AR CDH1 IGSF1 MMP14 NSD2 POLR3D RASA2 RASSF1 RHPN2 TBCEL
